Paper: PMC8766450 (part 2 of 3)
Source: Rummagene, which extracts columns of genes from supplementary tables. Genes are given as human symbols even where the study used another organism, and not in the table's order.

Column: 41467_2021_27745_MOESM10_ESM.xlsx-TableS3-Unnamed_2
Caption: each sample using the “lamanno” workflow for scRNA-seq. Each library was then processed using DIEM8**7**  Supplementary Data 7
Genes (2395): SLC38A10 VPS35 PLSCR1 COBLL1 FOLR2 C2CD4B LIMS2 MS4A7 SLCO2A1 CXCL2 EIF1 CEBPB ZFP36 MUC16 DAD1 C6orf132 RHOBTB1 NFE2L3 SIK1 HIGD1A PNKD ANGPTL4 SERPINH1 GDPD3 KLHL5 KLF2 CRIP2 SMPDL3A EFEMP1 RPS11 DCXR TRIM29 FZD6 RPS8 MCRIP2 AAMDC EGFL7 CTNNAL1 P4HA2 FKBP2 AFAP1L1 LRATD2 COXFA4 CFLAR SLC2A1 SLC35A3 IGFBP5 MT1X ATP5MC3 IDH1 CADM3 GABRE CCNDBP1 RHEB CD276 ANKRD37 SH3GLB2 SIGLEC6 HSPB8 FAM167B BABAM2 IGF2BP3 NPC2 MAFB MYL12A REV3L HLA-A LDB2 HLA-DQB1 TSC22D1 PIPOX GABRP CERCAM C1D FRMD6 ITGA5 ASCL2 TBC1D10A CCND1 IL6 PDCD4 PLEKHH2 LAMP1 IFIT3 CYB5B KRT23 WFDC2 LGR4 PLS3 CMTM3 IL1RAP METRN RAB7A MT-CO3 TMED9 PTBP3 TPM1 WT1 ANTXR2 CCT5 MVP BACE2 CRYAB RPL31 PAPOLA FADS3 COLEC11 TENT5A SPINT1 FGFR1 TCN2 EMX2 PSMD14 RPS7 ATP6V0E1 AIF1L ANXA1 GBA1 UBAC1 ATP1B1 CALR TIPARP DLG1 LRRC8A STARD10 PHACTR2 RDH10 DYNLL1 SYNPO ADGRD1 EXTL2 C5AR1 CRYZ CTSV NELFCD CETN2 GLIPR2 VWCE CSTA LSM4 SDC2 NDUFC1 NDUFA5 FCGR1A F10 UQCC2 SLC49A4 CLEC1A KLF9 L1TD1 CYP1B1 MYLK ESAM GRN RPL7A KDELR1 CLEC4E COL18A1 CD79A MSRB3 RBBP6 MYCBP CLDN10 UBE2A GNAS ACSS1 COX4I1 C1orf21 ANXA11 DDX5 ADAM10 BCAP31 EREG INHA ROBO4 RPL18 OAT S100A1 ANXA2 TUBA1C ELOB MFSD1 TIMP3 IQGAP2 PDLIM1 RERG JOSD2 OCIAD2 TMEM179B PIM3 VSIR MATK SMOX COX6C SSR2 HSBP1L1 MXRA8 ARL6IP1 PCOLCE2 PODXL CIAO2B UQCRQ TSPAN7 RNF13 RORB RHOBTB3 CSTB ARHGAP24 CD52 CHST14 LOXL2 BICC1 APOC1 LGR5 KISS1 PSG9 CLEC3B BTBD3 TMEM256 VGLL1 RBP1 PTMS ATP5PD CDH1 IER3 ISLR FKBP10 SECISBP2L HADHA RPS9 KCNN4 CDKN1A NMT2 GGT5 C5orf15 GRAP TCF4 ITGB2 HLA-DMA ZYX LSM3 ASAH1 CDKN1C NUCB1 CCL18 EMP2 SEMA6D FBXO32 FCGR2A DUSP14 RHOD TMED4 CCNG2 C1orf115 CNN1 EMCN PLAAT3 PDGFRA TCTA RBMS1 JAG1 ENPP2 ADD1 CYB5R3 CPB1 UAP1 PRUNE2 LTN1 H2BC12 NDUFB1 ISG20 MRPL24 RASGRP3 EZR COX7A1 RGS2 IL15 GM2A RPL27A PLEC MS4A4A FGL2 NTHL1 NUDT4 PRKCSH DSG2 S100P MAOB CPVL ALKAL2 GLB1L2 THY1 CMC1 FLNA ADAMTS2 SFRP1 LAPTM4B TNFRSF14 MXRA7 PDGFRB FAT1 TCTN3 ANO6 APCDD1 STXBP2 THBS1 AP2M1 SRD5A3 FXYD5 SDHC SPI1 CCL5 CCN2 HACD3 CYB5R1 SLC16A12 RPIA OAF GRAMD2A ENTPD1 MGST3 RGS10 PXDC1 XCL1 CCL20 MFAP4 DIO2 MMP11 GIMAP7 ATOX1 CYP11A1 EHD2 GALNT1 FADS1 TGM2 PTGS2 GALNT3 TIMMDC1 FAP IRF6 GCM1 SLC44A2 HLA-DRB1 TRIP10 MRPS34 ITIH5 TACSTD2 NOL3 VSIG4 CYBB CP MASP1 FRY BCAP29 EMP1 CAPS PRLR SPARCL1 ITGA1 FDFT1 SKP2 PDLIM5 LPP PERP PRDX4 GALNT7 SLC26A2 UBTD1 RHOA HDGFL3 TPST1 RPL23 DVL3 SLC25A5 LGMN SUN1 CLN5 GNLY EMILIN1 VWA1 BABAM1 IRF3 NEXN MRPS35 SERPING1 NAMPT FLT4 FERMT2 FN1 TFF3 PPP1R15A LEPROT PSMB8 SEC61A1 ABL2 FGF2 TMCO1 FHL1 RPLP1 PPIF SSR3 TNFAIP2 PTGDS UTRN TJP1 MATN2 SGMS2 TUBA1A MYH14 SHROOM3 TAGLN SIAH2 SHISA4 TGFBI SMARCB1 FLNB CLIP1 HLA-DMB RPL13A CD164 GPRC5A IGFBP4 MUC15 RASGRP2 FIS1 ERGIC1 COL16A1 CD83 PLCD3 RPL6 SPART NDUFAF3 UGCG HMGN2 MAOA FBLN2 LTBP4 RHOG CCL3L3 CDO1 POLR3GL NXN C12orf57 COX5B NFIC PODNL1 IFI6 BAG2 CSRP1 FBLN5 IL10RB AKR1C3 MTCH1 LAMA4 EIF5A NR1D1 TGFBR3L AHCY PRDX6 RPS27 HLA-E NPR1 NUCKS1 EIF4EBP2 ANAPC13 SEC61G F11R CLDN5 RBM47 CTSH RAB31 PPP1R14A GJA5 RAP1B FAM229B PMVK PLEK GPRC5B WNK1 WNT2 HLA-DPB1 COL21A1 SMDT1 CRADD GAL CALM2 WWTR1 CD59 CFB H2AJ FKBP7 MARCKS MIF PDK4 ZFP36L1 ADGRL4 RAB3IP SLC29A1 TGFBR2 NDUFA12 CLDN19 SLC6A8 MAMDC2 ACTG2 HEXB IFI16 QPRT NFKBIA SCPEP1 TEAD1 RPSA CNIH4 TBX3 MACC1 HSPA1B ADGRG3 TMEM230 ELF3 SPOCK1 TICAM1 LOX C7 DHRS7 NBAS NFKBIZ TSPAN5 TMC5 BMP7 F3 TMSB10 ANXA7 RHOB FLOT1 ZNF503 SERPINA1 RPS19 COL4A5 MFAP2 RNASE6 RPS21 PPP1R13L CFL2 TACC2 BLCAP SOX4 HOXD11 TKT ERLEC1 PHLDA1 FBLIM1 B3GAT3 DDAH2 YIPF2 PDE4DIP SEC14L1 SH3D19 GPR157 RGS3 KALRN GADD45B TSPO SLC16A3 TUSC3 OGN CSH2 DUSP10 CSHL1 HIBADH AGPAT2 WNT4 TFAP2C FMR1 IGF2 STING1 SLC40A1 MYDGF EMILIN2 RPS28 IFITM2 ENO1 BIRC3 SCP2 NAA38 SPTBN1 TUBB HEBP1 MMP24OS SLC25A37 CFDP1 CCDC69 TRIO HMG20B PFDN1 CAMTA1 CAPN6 ABHD14B SH3BGRL3 PACSIN2 DUSP2 MGAT5 CLEC14A PEG10 ASPSCR1 PPDPF SLC38A9 COX7A2 GPRC5C TGFB2 NDUFA6 KDR MRPL12 PEF1 HMOX1 PKIB PRRX1 LRPAP1 DARS1 AIDA TCEAL3 FAM241A NAV1 EPHX2 CADM1 EFNA1 DKK3 ASRGL1 ERGIC3 CFD PLPP3 CALCRL PYCR1 CRIP1 GALNT11 GH2 ELN PTGES GCSH BCL2A1 PEA15 CLEC7A LY6K GAS6 ATP5ME GIPC1 COXFA4L3 GPBAR1 ARHGAP29 SLC66A3 SEC62 COL15A1 ITGA6 RAB18 BMP5 ZFAT CYRIB RAB1A NDUFB7 NSG1 GPNMB NUCB2 SCOC PROX1 G0S2 ISYNA1 ROCK2 EHF SMIM14 ATP5F1E PLP2 CDYL COMT FCGRT FBN2 POLR2L OBSL1 ERVW-1 GALK1 HSD3B1 LIMS1 MPP1 ITM2B GNG5 N4BP3 RPL27 SLC4A7 CLIC1 SLC2A4RG PPP1R12A AP3S1 EVA1B PSMB5 PLAC9 TREM1 SELENOW PLPP1 HSD17B2 TSPAN4 SMARCA2 PDIA4 PRELP MRPS15 TLE5 FKBP1A MME GZMA CDH13 CSF2RA ENTPD6 SMTN TNXB MMP15 CKS1B IL7R VEGFA ITFG1 IL17RC LPAR1 TSKU NFIB COLEC12 HES4 LSAMP MAF ANAPC16 LIMK2 MDFI TYROBP CCDC50 PRR5 TCAF1 ISG15 SLC5A6 ITGB1 DST CNPY2 DLGAP4 EGFR FDX1 LY96 CCDC80 RCN1 BGN TP53I13 TNFAIP1 LGALS9 ADAM19 TEAD3 MAP7D2 GPX4 MAFF TLK1 C1orf54 XAGE3 GSDMD S100A16 F13A1 FBLN1 URM1 PHYHIP LY6E BANF1 GABARAPL2 LLGL2 YWHAE SVEP1 OSBPL1A LAMA5 GIMAP6 SLC52A1 JAM2 PSG1 EIF3L LPCAT1 CTSB LAMC3 CLMP ATF3 MYH10 FBN1 HHEX CYC1 SLC12A8 CHCHD5 RNASEH2C CLDN1 BBC3 FERMT1 DAP CDC50B MRPS6 ABI3BP CCL21 CD7 WBP2 TRIB1 ADH5 MYCT1 WDR13 SH3GL1 ARID5B PPA1 YBX3 ORMDL2 PHLDB2 ACVRL1 ALAS1 LMAN1 HINT2 DPYSL3 COPZ1 AP2B1 POLR2G B3GNT7 LIPA ACTN1 REPS2 ACTN4 IGFBP1 CAVIN3 ARL2 AHNAK2 DAXX DSP SRP14 JPT1 CHPF CISD1 CRH ITGA3 CAV2 SNX3 PRPS2 AGR3 GPM6A AK1 BRD4 HTR2B OCLN RPLP0 EFEMP2 CD74 C2 TMEM150A NR2F6 RAB38 SCAMP2 REEP4 GAPDH LRP1 ADAM12 GPR160 ALDH1A2 SLC25A6 JUNB AKR1B1 PROS1 MCM3 TUFM TEX30 CLEC2B RALA VDAC1 PALMD COL1A1 FOLR1 LDLR CMTM8 KANK3 TPM4 UACA OLFML3 DNAJC15 PRAF2 STOM IAH1 AADAC MBNL3 STRA6 VCL GSDME SIL1 NRN1 CCDC85B COL4A2 GSTP1 ZNF516 MAN2A1 HLA-DPA1 ESD TGFBR1 MT1F C1QTNF1 ATP6V1B1 RPS15 GRINA ODAD3 FXYD1 SORBS3 DNM2 FXYD3 KIF1C CNR1 ATP5IF1 PAPSS2 NDUFC2 EIF4A2 GEM ZNF292 SULF2 UBE2K AP2A1 DLG5 CSE1L FOSL2 SELENOM DLD MCC ADRA2C ALDH3A2 PKP3 S100A8 ADAM15 CYBA PGM1 TUBA1B GSN CATSPERZ PRKCZ BTG1 CD63 HMGB3 FKBP11 RAB9A ENDOG AEBP1 C1orf122 HNRNPA1 RPL41 COMMD4 TIMP2 GABARAPL1 C1GALT1 CLIC4 OSGIN2 DDR2 SLC12A9 KRT8 EEA1 CHP1 LSR DBN1 PGRMC1 CD36 SFT2D1 POLR2I VIM ORMDL1 ITPR3 ATP13A3 TMEM208 MLEC S1PR1 C19orf53 WARS1 NR4A1 MAGEF1 SORBS2 TFDP2 UQCR10 MSX1 RIMKLB MEST ISM2 SPARC RNASE1 LIF AK3 NENF S1PR2 LDHB OPTN IL1R1 RPL14 CXADR PARP1 FNDC4 TENM3 LTBP2 MET SQOR DKK1 CCN1 ADAMTSL4 RPS27L C1R PRR15 RPS18 HSPB1 EIF3D CTSK PTEN CDC42EP1 ARPC1A STEAP3 CD93 CD55 SOCS3 AIF1 IER5 PRKAG2 RPL15 AADACL2 EI24 YPEL3 NEDD8 TBCA MAP3K13 NR2F2 CALD1 TMEM150C RGS1 NDUFS7 RRAD HM13 ITPRID2 KRT7 FABP5 FGF7 PSG2 DPT ATP5PF COL6A3 S100A11 INSR MAP7D3 SLC11A1 PFN2 MZT2B ZC3H12A CARD16 CDIPT CRTAP HNRNPH3 ACTA2 CPM HDLBP DAB2 IMPDH2 SLC19A1 TNS3 TNFRSF12A RAB34 ADISSP CDA SLC25A3 SWAP70 CGA POLD4 GUSB RAB13 WIPI1 ST3GAL4 GRAMD2B RPS12 NID1 LST1 RCOR1 HSPG2 COASY LTBP1 CCPG1 MT1E HOXB6 GFPT1 ERBB2 DUSP6 MRPL33 HLA-G ALG3 TCIM NPTN CDS1 RPN2 ARLN LAMTOR2 PI3 PRDM1 GPX1 DCDC2 PLOD3 CKMT1B MEX3D SETD7 CFH C1orf162 VTN ALPP HLA-DRB5 DUSP1 PTK2 UBE2L6 PIK3CB CLDN3 TUBB2A DSC2 ACKR2 PLTP KRT19 NUAK2 LDHA ORAI3 RPS13 NRK RPL34 NT5E COTL1 PLK3 EGFL6 LVRN EPCAM KCNK6 PRKAR1A C12orf75 GNB1 RBPMS PRL GNG4 CDK6 FUCA1 TFAP2A RASA1 ADAMTS6 GXYLT1 RAB32 ANTXR1 MOB2 PTPN14 SLC27A2 NNMT GPX3 CAPN1 ISCU RRBP1 H1-2 CHMP3 ARL15 AXL BDH2 SIPA1L2 RER1 KIF21A CTNNA1 EFNB1 NTN4 IL1R2 ATP2B4 PLAGL1 B4GALT7 CCDC25 EID1 PLD3 MSLN DUSP9 LHFPL6 NID2 GNAI2 KLRB1 AQP9 SEMA5A CUX1 AMOTL2 ACKR3 ATP6V1E1 CD46 CHST7 BASP1 TMEM134 PTPRB JUP S100A4 ESRRG FSTL1 PAICS CEBPD IFI35 NAXE TM2D1 PARM1 GADD45GIP1 SDC1 MLPH TALDO1 GJA4 IGF1 ERG28 MT-ND3 EPAS1 FAM3B TUBB6 SGCB PBX1 PEBP1 CAMK2N1 CCNE1 SELENOS INMT SLC6A4 SFTA2 LRP10 CD53 SLPI MRS2 YWHAQ CHST2 APEH ID1 TMBIM1 MMP2 TECR TMEM140 AFAP1 CTSZ SEL1L3 SEMA3A GIMAP1 MYORG SDHD FAM110A RPL7 CTSL MAP4 GNG12 MRPL13 RHOF BNIP3 SLC13A3 COX17 SLX9 INAFM1 RPL39 NINJ1 FSTL3 FCGR3A SCARB1 LMAN2 PAPPA2 PALM BET1 ITGB4 ECH1 EPS8L1 SLCO2B1 CARHSP1 MT-CO2 PSAP CAVIN2 BIN1 SHISA5 RPS24 TMT1A SLC22A11 PARD6B SND1 ENO2 MRPL41 TEX10 CTBP2 ISL1 PDIA5 FTH1 GSTM5 ID3 NET1 NBL1 NDUFA8 PPFIBP1 UPK1B COL17A1 SEMA6A TREM2 SMS POSTN CROT ACOT9 ANXA3 PGAP2 PPP2R1A CLDN4 FHL2 CDH11 HLA-DQA1 EPHX1 RASSF6 YWHAG GIMAP4 LAMC1 DPP4 CDCA4 RCN3 GGH GSTT1 POLR1F SVIP HGF S100A10 PDCD6IP MGST1 VGLL3 RIPOR1 DDB1 NDFIP1 TPPP3 DEPTOR MTLN GADD45A SUN2 SOAT1 SCCPDH SPP1 GAA SBSN FNDC3B CD320 SLC39A6 GPC3 ITGB5 ABI3 PTPN12 STON1 EPS8 SLC7A8 SERPINE2 LYVE1 ADM TPBG PEMT TTC3 PALLD NFIA GAS1 HTRA3 TMEM219 RPS25 CRIM1 ETHE1 ERRFI1 FSCN1 PTP4A1 SFN WASF2 CDH5 IFITM3 HSD17B12 DNPH1 TUBA3E PSTPIP2 RPL23A MFGE8 FDPS ANG CHPT1 ALDH4A1 KANK2 BMP2 MMRN1 PEG3 DYNLRB1 MORF4L2 OSMR CRISPLD2 PTGER2 HMGB2 NUDT16 ALCAM RCAN1 CXCL16 PNPLA2 MT-ND2 ANGPT2 MT-ND4L HAPLN1 ZNG1A S100A14 IGFBP3 C1QTNF6 JMJD1C KLF4 CFI ANGPTL1 CAPNS1 AOPEP PHB2 WNT5A SYNGR2 WFS1 MT-CYB EXTL3 TLE6 SINHCAF CYYR1 UFM1 HSPA12B LMO4 SPRY1 CHI3L2 B9D1 FEZ2 COMMD1 NREP TMEM59 VCAN NDUFS8 SLC43A2 VASN HCST IFI27 FTL HES2 BTG3 PCYOX1 CLCF1 VWF MTX2 VAV3 CD58 TRAPPC1 GALNT15 RAD23B VAMP5 PTPRF ANPEP ABHD11 SBSPON MGLL ACADS TMED2 APOLD1 MFSD2A OAZ1 LAMTOR4 DHRS3 RPS4X CD3D CREM ARID3A TMBIM4 APOL1 TNNT3 COL4A1 SMAGP PTN CHST3 DMTN MRPL23 ANP32A MAL GPR146 WSB1 NFASC TNFRSF10B VCAM1 MMRN2 PTRHD1 FAM89A CD82 DAG1 RTL8C CTSA MCFD2 ARC NHERF2 SNX21 IL6ST NKG7 NPW TXN UBL3 THOC7 SMPD1 NTAN1 BEX4 EDN1 IL1RN VPS35L CORO1A MRPL4 SMAD3 SRGAP2 APMAP TNNI2 OTUB1 RRAS ATP6AP1 C1QC ATP6V1F TFPI2 SYNE1 ARSA CPNE8 PAMR1 HMGN3 PTPRN2 DEFB1 DIPK2B GMFG PRSS22 P4HA1 FKBP8 RPL22 ADIRF PAEP NOTUM IFI27L2 SERF2 EBPL APP UGP2 CITED2 RPL24 UGT2B7 RAB17 EGLN3 RPL19 GREB1 LSM14A SPINT2 LIMCH1 ANKRD13A ERICH1 GNG11 NCOA3 LGALS14 MRPS33 THSD7A U2AF1 EIF4EBP1 CYBRD1 ITGB8 SPHK1 GNAQ GFPT2 RPL10 PNP HPCAL1 WWC3 SLC25A29 PKM CKAP4 PAM CSF2RB PLAT SH2D4A CXCL8 SAA2 DMKN SHC1 ICAM1 TBX1 PNPLA8 CTTN NMRAL1 SHARPIN MPC2 THAP2 PGF SPAG7 ZNF106 EMC7 DDOST TNFRSF18 GNA12 SAT1 CCL3L1 LIN28B PTPRE SGCE UGDH PSMB2 MT-ATP6 PRCP SRGN FOXO4 LUM MSC OPN3 BLVRB CALU F8 ECI2 OSR2 PLAC8 RAI14 CCT7 SPX ADI1 SLC39A4 C11orf96 MBNL2 UQCRFS1 VPS28 OST4 MLLT1 MSX2 PDIA6 AGTRAP NCSTN EPS8L2 NDFIP2 PEPD SEC61B PARVA ULK4 PRSS23 RPL28 MMP7 PUDP AKTIP SSB MAP3K5 RNF43 CD34 HOXD8 GUK1 SKAP2 UQCR11 YBX1 TSPAN13 MYL6 YAP1 RPL21 FOXJ3 ZEB1 RTRAF CAT LRATD1 DCTD ELK3 MAP1B TPI1 EXT2 IFT25 CSH1 PSG11 STXBP6 GATA2 HYAL1 GGCT TOMM34 LAPTM5 LAPTM4A NICOL1 TMOD3 TMEM205 VAT1 PSG8 IGFBP6 KDELR3 LMCD1 CRABP2 SLC39A13 EGLN2 ID4 CDK2 AVPI1 CD248 UBASH3B PLIN2 DDX60L MT2A GBP1 TMX4 KLRC1 SLC16A4 RPL36AL LAP3 CAVIN1 CXCL3 EPHA2 GNAI1 MAL2 NPDC1 NCOA7 C1QA CD9 PRDX1 TPD52 SPON2 TMUB1 GTSF1 HSPA6 SERINC2 ICAM2 MYO6 RAD50 RBP4 GDF15 KDELR2 GPR34 CD81 RWDD1 ARMCX1 DGKZ TM4SF18 CREB3L2 MORF4L1 GYPC ELOVL1 CCND3 CLN3 CYP2J2 NAA20 CD99 RPS3A CD14 SCARB2 EVA1A MPP7 SYNPO2 RPS5 PTX3 F2R CD151 PRG2 NOG MGP USP14 KANK1 DSTN COPZ2 GPX8 UNG SERPINB9 ATP1A1 TMED10 LAMA3 SLC7A1 CMTM6 RTKN REXO2 BZW2 ARHGEF16 SYNM RANBP1 TCEAL9 UPP1 CLEC11A EVA1C RTN4 RPS26 THOC6 HSP90AA1 ASAP3 FCGBP SOD2 DYNLT1 TNKS2 IGFBP2 RPS29 SLC13A4 BAD ENAH P4HA3 PARK7 QSOX1 IRF7 RAP1A LMBRD1 RHOQ SEMA3C CDC42EP5 DYNLT3 SH3YL1 ATP5F1B LEPR PRELID1 MMP14 ADAMTS4 PCBD1 ATOH8 S100A13 PDZK1IP1 MYC GLDC RNH1 ARF4 ALDH7A1 EGR1 PSG5 PDLIM2 DCN MEDAG NEDD9 RPS14 NOTCH3 PYGL PPIC IGFBP7 VCF1 NR2F1 OLR1 SPATS2L CAST COL6A2 MTUS1 WTAP PRDX2 ESRP1 HYAL2 ARPC3 GJA1 TIMP1 ANXA4 RPS16 RPS23 HSD11B1 AHCYL1 REEP3 TPM2 TMC4 CD68 VAMP8 RPL36 ECSCR SERINC3 UCHL1 ANXA5 PRSS8 FILIP1L BZW1 BCAT2 LGALS3 PDLIM7 LSP1 CHCHD1 SLC39A7 FXYD6 ADGRG1 ING1 SNTB2 ERP29 DDR1 AGL ACSL4 SSBP1 PPP1CB REEP5 CREG1 CCL2 ARF1 FLOT2 CTSC PARVB HSPB6 SLC37A3 RAI2 HSP90B1 SDCBP LGALS3BP PDE2A MUC1 PIGT AP1S2 CAMK1 ECE1 NME4 CTSW PGM5 RASSF7 SIGIRR ASPN RETREG1 SERPINB6 RPL13 CST3 PFN1 ZNF706 BRK1 RPS20 AMOT SPTSSA RPL12 ACTB LRP2 MEF2C ZEB2 COXFA4L2 AKAP12 SGPP1 ITGB1BP1 ATP6V1C2 CLIC3 SMIM22 UBE2D1 FLT1 BOK TMEM45A KCTD12 PKIG IL33R SH3BGRL AGRN H1-10 OMD PPP1R7 CLIC2 MCAM TMED1 ALDOA SRCAP IFI27L1 YIF1A MT-ND1 KRT18 VCP ARGLU1 COL5A2 PNRC1 GLRX FLYWCH2 SRPX GLO1 HPGD RTL8B A2M CTNNB1 MSN BMPR2 TYMP DEPP1 GNB2 IPO5 SELENOP OSTC ABRACL SERPINE1 HSD17B1 LMOD1 PER1 GRB7 BEX3 SERPINB1 TMED3 APOO CAV1 SLC44A4 SNCG RPL35A PPT1 PAX8 PFKP SEMA4C ARL4A TXNDC15 GSTM3 CERS6 DNAJB4 NFKBID MYL9 BRI3 HEBP2 RARRES2 ADAMTS5 PGM2L1 INSL4 TGFB1I1 TP53I3 TAGLN2 PLOD1 COX20 ERVH48-1 PSMB1 HLA-DRA S100A12 AOC1 TMEM123 CYSTM1 DCTN2 LAMB3 MT-ND5 SSR4 CXCL14 BNIP3L CHRDL1 BAIAP2L1 LIFR GFUS TMEM69 HK2 METTL27 SASH1 TM4SF1 PDCD5 BAMBI TRPC4 SNX4 STC1 ENG IL15RA CLDN7 OS9 COL6A1 SSR1 ADAM9 DLC1 SWI5 RNASET2 CNKSR3 HCFC1R1 SAA1 NECTIN4 EMP3 CFAP36 PROK1 TXN2 CANX RPL5 PTTG1IP COPS8 MAPK3 IRS2 ABLIM1 UCK2 SLC29A3 TMEM176A STS AP2S1 PPP1R14B RPGR PLOD2 PSG6 CHMP1B PSMD4 HLA-B APOE MYH9 MANF IL32 CRLF1 CCDC107 SCARA5 RHOC CTSD ARL3 FOXO1 TIE1 SLC7A6 FOS DCPH1 RAMP1 MPG EDNRB TFPI RND3 SF1 MRPS18A TMEM176B PISD HOPX IRX2 DOCK5 FNDC3A WFDC1 GALNT18 SLC6A2 CLTA MX1 SERPINF1 CD47 CHEK2 HSPA1A PLA2G7 TCEAL4 RPS15A HSD3B7 ANAPC11 SLC19A3 MT-CO1 HAND2 ACTG1 GUCY1A2 JUN RAB2A YWHAH PTPRCAP SLC39A8 GSTO1 CHCHD10 F5 SOD3 C1QB PKP2 GZMB AHNAK PRDX5 GPR183 SLC39A14 CBR1 BMP1 RSPO3 TMEM258 PCOLCE PILRA CKB PPIA MT-ND4 TRMT44 MYH11 LAMC2 LAIR2 S100A9 CHMP2A MPZL1 CRACR2B PGLS SYNGR1 IL2RB MAP1A P3H1 PID1 PHPT1 S100A3 RPL37 RPL32 HNRNPA2B1 FAM184A NUPR1 THBD BMP4 SEC11A CAPG EIF3E PSG4 TMEM37 APOA1 LAMB2 ST3GAL5 TXNIP TDRP SP6 C1S UBC DNMT1 CNN3 IFNGR2 MAP1LC3A HTATIP2 DEGS1 APOD C3 SLC18B1 TSHZ2 CA12 HDDC2 CSF3R PCNP RFK LYZ STAB1 PAPPA CXCL1 INSIG2 FCER1G HTRA4 RGS16 FCN1 OAS1 NDRG1 TIMM13 PITX2 SLC1A5 LCN2 PLA2G2A LPAR6 PDPN COL1A2 ECHS1 TCF21 SYPL1 TMEM98 EPHB4 RCN2 NFE2L1 BST2 CST6 CAPN2 INF2 ROR2 SRI IL1B FAM114A1 SMIM30 SUMF2 PAWR CTSS F2RL1 ATP6V0B SYT8 P2RY14 UBXN1 VPS29 VASP TNFSF10 NECTIN2 TCF7L2 BMX WASHC3 MICOS13 ARPC1B XCL2 MFAP5 RDX ATRAID TMX3 SDC4 RABAC1 RAMP2 CES1 SGK1 LSM7 STUB1 ALDH1A1 TM9SF2 KRTCAP2 CYP19A1 CLU IQSEC1 FAM174B CFL1 PIP5K1C CD44 FUCA2 BCAM ECM1 PLCL2 CTHRC1 EPDR1 ATP6AP2 RELN NDUFA10 LTAP1 SIAH1 COX7A2L TMEM14C PDLIM3 TMEM263 RPL8 ST6GALNAC2 TMEM167A RGCC IRF8 TXNRD2 AGA LGALS1 HLA-F ALDH2 COMTD1 DUSP23 CSF1R TSPAN1 LARP6 CAB39L RMI2 SCNN1A CHMP5 MAN1A1 MYL12B IMPA2 COL3A1 HES1 PGAP6 ADRB1 PARD6G HMGA1 H1-0 EBI3 FRMD4A CIB1 DNAJB1 IRF1 CIMAP1B PLSCR4 COMP LYPLA1 EPB41L3 FAM3C BSG HTRA1 S100A6 ARL4D ERGIC2 CD163 GLUL PGK1 RASD1 MORC4 TMEM14A COL5A1 FILIP1 MS4A6A ZCCHC24 PGRMC2 RAC1 NIBAN2 SLC24A1 TNS1 PSMA1 IDH2 LMO2 PRNP YIPF3 SNAP23 PLAUR CSRP2 CPXM1 ATP5F1A POLR2F MMP23B TINAGL1 TMEM40 NDP MT1A VKORC1 DNAJC1 LAYN H2AC6 CSF1 LIMA1 CD200 P2RY6 RPL37A RIN2 TSTD1 RPS2 C19orf33 TAX1BP3 ACAT1 P4HB SNX2 SEMA3D MAPK7 CORO6 ETS2 ENPP1 ADAMTS1 RHEX CUTA APLP2 KLF5 PIR NR4A2 TCEAL8 MDK AFDN F2RL3 CLTB FAAP20 RPL26 DES TMSB4X RHOJ DLK1 WDR45 RASGRF2 NDN SNCA RAMP3 MKKS LARGE2 SPSB1 CCL3 EFHD1 PAGE4 SLC43A3 SH3BP5 RAB11A PPP2R5C ACADVL DPYSL2 ANXA6 GIMAP5 GSTA4 CCNC ERO1A PMP22 CYP4B1 PDLIM4 NFKB2 SLC75A1 A1BG MLF2 PSG3 MGST2 MRPL40 PHLDA2 IFITM1

Column: 41467_2021_27745_MOESM4_ESM.xlsx-SIG_combined_2021-08-16-Unnamed_7
Caption: pregnant women with SARS-CoV-2 infection and controls, using established methods. Consistent with our previous studies2**1**  Supplementary Data 1
Genes (194): PSMB3 CTNNAL1 NDUFS5 CERCAM RTF2 STOML2 TUBA1A CYP1B1 SOD3 DDX39A FAM167B ARHGDIA GALK1 PRDX6 CKLF ISLR IFI35 RFK DEF6 NDUFA13 LTBP4 TNNT3 FBN1 CRISPLD2 BLOC1S1 NDUFB9 HLA-E TSLIG1 BAX DNAAF1 TNFRSF12A CD74 CASP1 RNASET2 ISG15 GMFG PPFIA1 CTSH SKIL FGFR1 LY6E IGFBP2 CKB LOXL4 CD81 MASP1 ATP5MC1 TMEM141 TNFAIP3 UCP2 PFDN4 MYOZ1 EPSTI1 BTF3L4 SCAMP2 TMEM230 GLRX PLD3 H1-2 TWF2 TRAPPC2B METRNL SPARCL1 CXCR4 NR1H2 PRDX2 PHYHD1 VWF NOP10 H4C3 SDF2L1 ANXA6 POLR2E OLFML3 SAMD9L SEC61G ANXA7 AGTRAP TIPARP NDRG1 DYNLRB1 HSPE1 PNRC2 ATP5IF1 QSOX1 MRPS15 BTG1 CARD16 C1S HCFC1R1 AIMP1 IFT25 SPARC SELENOF MRPL34 PYCARD MAPRE1 CA9 IMPA2 CAPZB PTTG1IP CHEK2 PLEKHO1 NASP GSTM3 POLR2I CD248 ADAM8 ENPP2 ITGB1 XAF1 EVL SRI MYL12A COL16A1 IFI6 FKBP11 NDUFB7 IRF1 TRADD CA2 TNXB SHISA5 PLOD1 PSMB7 LGALS3BP MDH1 RNF181 VPS37B NT5C RRP36 PTPN1 CXCL3 CD7 PIN1 HSPA2 RTCB ATP8B4 HES1 NUCB2 IGFBP6 CMSS1 COQ10B MRPL12 BATF PSMB9 MRPL28 MRPS18C IFITM1 MRPL41 PLK3 RPL18 SLAMF9 COL1A1 STING1 ACKR1 TC2N PSMD6 MRPS6 DECR1 F10 EGLN3 ECH1 YBX1 SPAG4 PGF C1R GANAB CHMP2A RNF167 COL6A1 HSPA6 PMEPA1 ATP1B3 IFI27 FABP4 POLR3GL CD86 C2 HLA-A STAT1 NCOR2 LCK COL1A2 CLIC3 CPE ADSS1 KLF9 DSTN H2AZ1 HLA-C CTSF PLTP NDUFAB1
